Paper: PMC8328929
Source: Rummagene, which extracts columns of genes from supplementary tables. Genes are given as human symbols even where the study used another organism, and not in the table's order.

Column: PAI-32-1197-s001.docx-2-Nearest_gene_s_or_locations
Caption: parents provided informed consent. Further description of these studies is presented in Supplementary material **S1**  Supplementary Material  Click here for additional data file
Genes (6): BUB3 CLRN1 EPHA7 KLF7 RAB22A RMDN2
